Paper: PMC8873580
Source: Rummagene, which extracts columns of genes from supplementary tables. Genes are given as human symbols even where the study used another organism, and not in the table's order.

Column: fgene-13-822261.nxml--Description
Caption: T cells, effector memory T cells, resistant memory T cells, and exhausted T cells (**Table 2**)  Correlation analysis between ALKBH7 and gene markers of different types of T cells in TIMERCorTh1STAT4STAT1IFNGTNFIL12AIL12BTh1-likeCXCR3BHLHE40CD4Th2STAT6STAT5AIL13Th17IL17ATfhIL21TregCCR8STAT5BTGFB1Resting TregIL2RAEffector TregT-cellTNFRSF9EffectorFCGR3ANaive T-cellSELLEffector memoryGZMAResident memoryMYADMGeneral memoryIL7RExhausted T cellCTLA4LAG3HAVCR2GZMBCXCL13LAYN
Genes (30): BHLHE40, CCR8, CD4, CTLA4, CXCL13, CXCR3, FCGR3A, GZMA, GZMB, HAVCR2, IFNG, IL12A, IL12B, IL13, IL17A, IL21, IL2RA, IL7R, LAG3, LAYN, MYADM, SELL, STAT1, STAT4, STAT5A, STAT5B, STAT6, TGFB1, TNF, TNFRSF9
